Paper: PMC10693540
Gene lists read by software from the paper's tables and supplementary files (Rummagene). Names were converted to human gene symbols, whatever the organism studied; row order is not kept.

Column: 10565_2023_9816_MOESM9_ESM.xlsx-S_Table_3-A2M_T36A1_T50
Caption: 2907 genes (3184 probes) and will be referred to as class-specific gene list (Table **S3**)  Table S3. Class specific gene list of the 2907 genes used in the class comparison transcriptomic analysis in this study, genes symbols are relative to panel v2.2. (XLSX 33 kb)
Genes (143): ACLY, AOPEP, ABCC5, ADCY4, ADH1A, AMY2B, AMY2A, APP, ACTL6A, AMPD3, ABCB10, ACAT1, APOE, ADH1B, ANXA1, ANLN, ACP3, ALDOA, ALDH7A1, ACTA2, AP1M2, ABCB1, APEX1, AMDHD2, ABCF3, AHSP, ACD, ANKRD36B, APBB2, ALPP, AMHR2, AKT1, APOBEC3G, ACOT9, AATF, ACAA1, ABCC1, ABCB6, ACSL1, ACTN2, ADAM8, AARS1, ANXA8L1, ACOX1, AIF1, ALDH9A1, ADGRE5, AMZ2, ANP32E, ACE2, AMH, AK3, ABCC3, ADAT1, ADM, AP2B1, AKR1C2, ALB, ABCA1, AFP, AGL, ACADL, ADIPOQ, ABCF1, ADGRL4, ABHD6, ACTG2, AP3M1, AKR1B1, ABCA6, ACE, ANO10, ABL1, ADI1, ACAT2, AKR1B10, AMY1A, ALDH3A2, ALG8, ANXA8, ANGPTL4, ADAM12, AHSA1, ABCG1, AIFM1, ADAMTS5, ACSL5, ADO, APLP1, ABHD4, ACTN1, AKR7A2, AHRR, AIFM2, ADSL, ABCA8, ADAM10, ACSF3, APOL3, ACADM, AKR1C3, AOAH, AP2M1, ALDH2, AKAP8L, ALDH8A1, ABCC4, AMIGO1, AEN, ADCY1, ALDOC, ACHE, ADIRF, ANXA7, ANXA2, ALAS1, ADGRG1, AASDHPPT, APBA1, ADRB2, AHCY, ANKRD10, APLN, ALAS2, AGR2, AMER1, ANXA5, ANKRD26, ALDH1L1, AHR, ACP1, AGR3, ADGRG3, ABCC2, AKAP8, ACTA1, ANGPTL2, ABCG2, ACBD3, APOC1, ADORA2A, AMIGO2, ACADVL

Column: 10565_2023_9816_MOESM9_ESM.xlsx-S_Table_3-APPBP2
Genes (148): ARPP19, ATRAID, ARL4D, BLVRA, ASAH1, ATP11C, APTX, AURKB, ATP6V1D, BZW2, ATP6V0B, BACE2, ATAD5, BMP15, BDH1, BTN3A2, ASF1A, ARID4B, BRIP1, BRD2, ARR3, ATF6B, B4GALT5, HAPSTR1, ATP1A2, ASNS, B3GAT1, ATF3, BAMBI, ATP5F1C, BNC2, BRD3, BTG3, ARFIP2, BLNK, AREG, ATMIN, ARL14, BCL2, ARL1, BTK, AXIN1, AQP1, ASCL1, B3GNT2, ASS1, BAK1, ATP6V0E1, BCL2A1, BNIP3L, ATF5, BBS10, ATIC, ARHGAP1, ARNT, BAG3, ASGR1, BUB1, ARHGAP15, AXL, BUB1B, ASPM, BRMS1L, BMP5, BCL2L13, ARHGAP45, ATP6V1F, BCL7B, BCAT1, BZW1, AURKA, ARSG, BPHL, ATP6V1B2, ARHGEF9, BRPF3, ATP5PF, AQP9, BAAT, BEX3, ASCC3, ATP11B, BDNF, BCL2L11, BMF, ATP12A, BMP6, BAX, BAD, B4GALT1, AR, BIRC2, AQP4, ATG3, ARHGAP8, ARHGEF2, BTG2, ASPN, ATP6AP1, ATP5F1B, ARIH1, BCL2L1, BLOC1S2, ATP6V0A4, ATP1B1, AQP3, BIN2, ATF4, ATG4C, ATF1, ARHGEF12, ARRDC4, BIRC5, BPIFA2, ATRX, ASTN2, ATF6, BSCL2, BLVRB, BMP4, BCAT2, BRCA1, BANF1, ASF1B, BID, B2M, ATAD2, BBC3, BTN3A3, BLMH, BIRC3, ATM, BHLHE40, BBOX1, B4GAT1, ATP1A1, COXFA4L3, B3GALT6, BIRC6, ATP5MK, ASB3, BECN1, BCL2L2, C1D, ARSL, BCL3, ATP6V1B1, ATP2C1

Column: 10565_2023_9816_MOESM9_ESM.xlsx-S_Table_3-C1orf112
Genes (147): CD69, CD2, CCDC86, CBR1, CAB39, CCDC80, CD3E, CCDC92, CCND1, CCL15, CCNA2, CCN1, CD34, CCL4, C1orf162, CALM1, CAMP, CDC45, CFAP276, CD55, CD37, CANT1, CAVIN3, CARMIL1, CAPN1, CAT, CCN2, CCL8, CCL2, CDH11, CD163, CD58, CDCA4, CCDC85B, CALCOCO1, CDC20, PIERCE1, CASK, CA7, CASP2, CDC7, CANX, CAPS, CCNG2, CCND3, C2CD2L, CDH2, CAV1, CAMSAP2, CCT5, CDC26, CDH10, CARS1, CCNB2, CDC42, CBR3, CD36, CDC6, CACNA1A, CBLB, CARD8, CDH6, C3AR1, CA2, CASP7, CARD16, CFAP90, CCL24, CDCA5, CD86, CD14, CAV2, C1S, SPMIP6, CDH3, CCND2, CDCA8, CCNB1, CCR1, C2CD5, FSAF1, CBX4, CALM3, C1QA, CDH5, CDC25A, CD44, CDK1, CD9, C1R, CCL14, C6orf62, CCNF, CALU, CCT7, CDCA3, CACNA2D4, CD74, CCL3, CCL11, CDH1, CA9, C2CD2, CIMIP1, CDH7, CD320, CACNA1B, CCL5, CASP3, CD19, CASP4, CASP9, CAST, ZNG1A, ZNG1F, CASP8, CD4, C1QC, ZNG1E, CD40, CD3D, CCP110, C1QB, C1RL, CASP10, C3, CASP1, C3orf85, CCL20, CDC25B, CDC16, C5, CCNE2, CALR, C5AR1, CAVIN2, CAMK2B, CCNG1, CD8A, CCN4, CD52, CDCA7, CCNC, CDA, CASC3, CDH8, CDK13

Column: 10565_2023_9816_MOESM9_ESM.xlsx-S_Table_3-CDK19
Genes (148): CSF1, CIB1, COX6C, CEMIP2, CENPK, CETN3, COMT, COL5A1, CITED2, CFLAR, CFH, COG2, CHMP2B, CIAO2B, CHST11, COL11A1, CRY1, CGA, CHST13, CFB, CLEC7A, COL4A2, CRK, CHMP4A, CHP1, COL12A1, CIAPIN1, CPS1, CHUK, CNOT4, CPOX, CSF3R, COL1A2, CEBPD, CEL, CGRRF1, COPZ1, CHEK1, CKS1B, CRTAM, COX6B1, CISD1, CIAO2A, CLK1, COPS5, CREB1, CERT1, CDKN2A, CENPW, CPSF4, CRELD2, COL6A3, CNTN1, COL2A1, CRISP3, CRABP2, CNDP2, CRTAP, CLK2, CRYAB, CFL2, COG4, CLPX, COL16A1, CRYZ, CDKN3, CHEK2, CIRBP, CREBRF, COQ8A, CPA3, COL3A1, CNPY3, CNN3, CNKSR3, CLDN2, CEBPZ, CREG1, CDK2, CPNE3, CNN1, COL5A2, CR1L, CHIC2, CHERP, CHRNA4, CLTB, COX8A, CES1, CIITA, CHMP6, COL15A1, CHRNB2, CGN, CIT, COASY, CFAP221, CHN1, CLU, CES2, CDK6, CMSS1, CLSTN1, COQ5, CDKN1B, CREBBP, CENPH, CORO1A, CMPK2, COL1A1, CLTC, CSNK1A1, CSF3, CHMP4C, CEACAM6, CENPF, CSF2RB, CLDN3, CIAO3, COPS7A, CHAC2, CLDN1, CEBPA, CRIM1, CERK, COPB2, CFHR1, CS, CKS2, CIDEC, CDK5, CEP55, CLEC4A, CHAC1, CSF1R, CER1, CLIC4, CENPU, CENPA, CEBPB, CEP57, COL4A1, CDK5R1, CHKA, CDT1, CDKN1A, CDK4, CREM

Column: 10565_2023_9816_MOESM9_ESM.xlsx-S_Table_3-CSNK1D
Genes (148): DENND3, DNM1L, DDR1, DLG4, CYP2A13, DEK, CTPS1, DAPK1, DLGAP5, CXCL6, DEFA6, DDIT3, DLL1, DRAP1, CYP2D6, DPP10, DTL, DNAJB6, CTSL, CTNNAL1, DEFA1B, DPPA5, CTSG, CYP1B1, CSRNP1, CTNNB1, DFFA, DHX15, CXCL5, DSC3, DCTD, CX3CL1, DDR2, DDC, CYP2E1, CYP3A5, CYP1A2, CYP19A1, DCC, DNA2, CTH, DAZL, CYP3A7, CYP26B1, CYP4B1, DEFB4A, CTSB, DOCK2, CYC1, DEFA4, STEEP1, CYP2C9, DNAJA3, DHRS2, CYP39A1, CYP24A1, DCTN6, DFFB, CYBB, DNAJB14, DACH1, DERA, DPYS, DSP, CSTA, CYP4F3, DCN, CT45A6, DHX29, CYP2C8, DDB2, DLX5, DIPK1A, DCK, DMTN, DDIAS, CYP4F2, DNM1, DAAM1, DDIT4, DNAJB4, CXCL2, CXCL8, CYP11A1, CYBRD1, CYTH1, CST1, CXCL1, CYTIP, DBH, DMRTA1, DES, DPM2, DDX42, CYP11B2, CYP11B1, CYP3A7-CYP3A51P, CTSD, DENND2D, DNMT1, DEPTOR, DDX10, DCP1B, DDX60, DLD, DCX, CYP51A1, CSNK1E, DSG2, CYCS, DEPDC1, CTTNBP2, DLAT, CST6, CTTN, DMAC2L, DAD1, DMTF1, DNTTIP2, DNAJB9, DEFB1, DHRS9, CTNND1, CYB561, DRD2, CYP26A1, CXCR4, CYP1A1, DCUN1D4, DNAJB2, DNMT3A, CTHRC1, CXCL14, DAG1, CSNK2A2, CYP17A1, CYP2B6, DEPDC1B, DHRS7, DBNDD2, CTCF, CTSS, DNAJC15, CXCL12, DHDDS, CYP2C19, DAXX, DDX3Y

Column: 10565_2023_9816_MOESM9_ESM.xlsx-S_Table_3-DTX3L
Genes (147): ENDOG, EGFR, EMX2, RUMY3, EDN1, ETF1, DUSP22, EXTL1, ENC1, FAM174A, FABP4, EIF1AY, EPHB6, EPN2, FASLG, ERBB2, EIF3D, EI24, EFNA1, EXOSC5, EIF4EBP1, FABP1, EGF, EPHX2, FANCI, ERBB3, EBP, EVI2B, EGLN3, DUSP6, EPHB2, RUMY2, ELAVL3, EIF4G1, ELOVL2, ETV1, EPS8L3, ELOC, ETFA, EBF1, ENOPH1, FAM20B, DYNLL1, FBXL12, ETS1, EIF2S2, E2F2, ESRP1, FAS, ECH1, EGR3, E2F7, FAM229B, EIF3A, EED, FBXO11, ERO1A, EEF2, EXT1, F5, EPN3, DUSP1, FAIM, ESPL1, ENG, EEF1G, FAM13A, EBF3, EBNA1BP2, FBXO21, ENOSF1, ELAC2, EPHA3, EGR1, EXOSC4, EFCAB14, ESRP2, ELP1, DYRK3, ELAVL1, EEF2K, DYNLT3, EEF1A2, EPRS1, EDNRB, F2, FBN1, FASTKD5, ERO1B, EP300, EPB41L2, EMP1, CFAP144, EZH2, ESR2, EPSTI1, EEA1, EXO1, EVL, EPHX1, DUSP4, RUMY1, EIF3C, E2F1, EPHA4, E2F8, DUSP3, ELOVL3, EML3, EIF3E, EDN3, ELMOD1, EPB42, FASN, ELANE, SACK1D, EIF2S1, ESR1, F2RL2, FAH, EDEM1, EPHA7, EPS15, EMX1, ELOVL6, F2R, FBXO22, ELF3, F13A1, EREG, F9, ECSCR, ETFB, ETNK1, FAT1, EMG1, DUSP11, ECD, EOMES, EIF2B1, DUSP14, EIF1, EAPP, FBL, ECI1, ENO2, F3

Column: 10565_2023_9816_MOESM9_ESM.xlsx-S_Table_3-FBXO32
Genes (145): GEMIN5, FIBIN, FBXO7, GJA1, FZD2, GADD45B, FZD10, GFOD1, FOXA1, FLAD1, GLIS3, FTH1, GDF15, FKBP1A, GDPD3, FKBP5, FN1, GAS2, GGCX, GADD45A, FHL2, FBXO5, GAP43, GIMAP6, GIN1, GAGE12F, FGF8, GALNT3, GAGE2A, GJB6, FGF18, FCGR3B, FDFT1, FPR1, FRS2, FCRL3, FOXJ1, FYB1, FGG, FOXD3, GGT1, FPGT, GFAP, GHR, G0S2, FLRT2, FDPS, FUT4, GJB2, FMO3, FEN1, FOXO4, GFRA1, GAD2, GCLC, FZD1, FST, FCGR1A, GDA, GAGE12C, G3BP2, GIMAP7, GDPD5, GAGE1, GGT5, FEZ2, GEN1, FOXO3, FMO5, FYN, GADD45G, FUT1, GDNF, GCNT3, GAPDH, FGB, GIMAP4, GLI1, FURIN, GATA6, GLI2, FSTL1, GABPB1, GBF1, FGF17, GAGE12J, GINS3, FNDC4, FGF7, FLT1, GATA2, G3BP1, FGF2, GALE, FPGS, GIMAP1-GIMAP5, GLI3, FLNA, GJB1, FKBP14, GAA, GAD1, FSD1, GATA3, GIMAP5, FKBP4, FOXJ3, FOLR1, G6PD, FCGR3A, FIG4, GINS1, GET1, FERMT2, GDF7, GGH, FOXM1, GDF9, GABRB3, FOLH1, FOXE3, FCHO1, FGFR2, FOSL1, FTL, FGL2, GCLM, FSTL3, GABBR1, G6PC1, GABARAPL1, GBP1, FOSB, GCHFR, GIMAP8, GABRA2, FMO1, FLRT3, FOXG1, FCER1G, GDI2, FCMR, FZD5, FOS, FCGR2B

Column: 10565_2023_9816_MOESM9_ESM.xlsx-S_Table_3-GLOD4
Genes (148): GRM4, HLA-DRB3, GSTM2, GSN, GRB14, H1-2, HIF1A, H3C3, HCST, HERC6, GNB3, HBA1, HAND2, HLA-DMB, GNB1, HLA-B, H1-0, GPC1, HLA-DQB1, HES1, HLA-DPA1, HADH, GRIN2B, GPX4, HHIP, H2AC15, GOLGA2, GPR87, HLA-DRA, GPI, GRIA3, GTF2E2, HLA-DRB1, H2BC15, GSTA5, HACD3, HIKESHI, HK1, H2AZ2, HBD, GRHL2, GNAI3, GRN, GPX1, HES5, GSC, GLRX, GSK3A, GMNN, GMFG, HEXB, GPR183, H2AC8, GOLT1B, GLUD1, HJURP, H2AC19, HLA-DQA1, HBB, GPX2, H3C10, GNAQ, GUCY1A1, GSTA3, HDAC9, GPHRA, H2BC21, HAPLN1, H2AX, GRIN2C, HLA-DMA, HDGFL3, GPS1, H2BC6, GTF2H2C, HEBP1, GSR, GSTA2, HK3, GSTZ1, H2BC1, HAMP, HCK, HERC5, HBG2, HLA-DPB1, GRIN2A, H3C4, GNS, H2BC12, HCAR3, GUSB, GTPBP8, HECTD2, H3C2, GTF2H2, GRB10, GNA11, GNAI1, HEATR1, GRIN1, HLA-A, HAVCR1, GUCY1B1, GLUL, HELLS, GRIA2, HAUS1, GMPR2, GNAI2, GPR65, GPAT3, GNMT, GREB1, GNAS, H1-4, HERPUD1, GRWD1, H2AC11, HDAC2, GNPDA1, GPR18, H2BC14, HAT1, H2BC8, GSTM1, HLA-C, GNB5, HADHA, GNAO1, GSK3B, HGF, GOT1, GNA15, GNAL, GRIK4, HBQ1, GSTP1, HEXA, GSTM3, H2BC5, GNGT1, GPER1, H2BC9, GZMB, GPATCH8, GRIK5, GRB7

Column: 10565_2023_9816_MOESM9_ESM.xlsx-S_Table_3-HLA-DRB4
Genes (133): HOXB3, IL7R, HSD3B2, IDO1, ILF2, IL20, IFNAR1, HSD17B8, HTR6, HOXA10, HMGCR, ICAM1, HOXB2, HMBS, IKBIP, IL2RG, HOXD8, HNF1A, IL11, HP, HOXD10, HOXA2, IFIT3, IFI44, IGSF6, IGF1R, HMGCS2, IL23A, IGF1, IFRD1, IL10RA, HSPG2, HMGA2, IFNB1, HMOX1, HTR5A, HTRA1, HSP90AA1, IL18, IFITM1, IGLL5, IL1R1, IDH3A, HSPA6, HTR1B, IDE, IER3, HNRNPF, ICE1, HLA-G, IL1A, HS6ST2, HSPB8, IL19, IL1RN, HSD11B2, IGFBP3, IFRD2, HMG20B, HSPA13, HOXA5, IL12RB1, IFI27, HSP90AB1, HSPA2, IFIT2, IL10, IL36B, HSPA1B, ID1, IKBKB, HSD17B11, IL18RAP, IGFBP1, HYOU1, IARS2, IL6, HLA-DRB5, IL18R1, HTATSF1, IGFBP6, IFI44L, HLA-E, HSPA1A, IGF2R, HLA-F, ICMT, HSD17B10, IFITM2, HSPA9, HOMER1, HSPA4, IGF2BP2, IL4R, HPR, IFNA1, HNF4A, HOXD4, HMMR, IL1B, IGFBP2, HSPBAP1, IGFBP4, ICAM3, HNRNPM, HSPA8, IL36G, HPN, HOXA1, HSPD1, IL13RA1, IER2, IL13RA2, IFNGR1, HOXB1, ILK, IGFBP7, HOMER2, ID2, HSPA1L, IKBKG, HOXB13, HSF2, IKZF1, IL15, HSF1, HOXC11, HS2ST1, HSPA5, IKBKE, IFI30, IFIT1, IFI6

Column: 10565_2023_9816_MOESM9_ESM.xlsx-S_Table_3-INA
Genes (148): BLTP2, KCTD5, KLK2, IRAK2, LHCGR, LIG1, INHBE, KIF2C, KCNK4, IRF7, LHX2, LGMN, INTS3, KCNG1, ISOC1, KDM5D, LEFTY2, KAT6B, ITFG1, LDLR, LGALS8, KLHL9, ITGA6, KLHDC2, JAK2, ITGA4, IRF1, ITPR1, LEFTY1, LEAP2, ITGB3, KIF18A, KCNQ2, LAMC2, ITGB1BP1, JKAMP, KRT23, KDM5A, KLRC2, KCNK9, INHBA, LCE1E, LAMA3, ITGB5, ITGAE, KIF14, KITLG, KRT15, LAMP1, KCNA1, ISL1, KLF6, ISG15, KCNQ3, JAML, KLRK1, KCNG3, KIF11, KLK11, KCNJ18, KRT19, INPP1, LDHA, KIF9, LAMA2, ITGA1, INSC, KCNK1, LAMB3, KIF13A, JPT2, KEAP1, IRX5, KIF5C, IRF8, KLRC1, KNSTRN, ITK, KRT18, KYAT3, JMJD6, KIF18B, KHDC4, KDM3A, LEPROTL1, IPO13, ITGA5, KARS1, KIF4A, KIF23, ITGAL, KRT7, KCNJ15, LCK, KCNF1, JADE2, KRT17, ITGAV, ISG20, KLF5, L1CAM, KAT6A, ITGB1, KIAA0753, KCNK17, LGALS1, KRT6A, ITPKC, KAT2B, INSIG1, KIF20A, LAP3, KTN1, KCTD9, INPP4B, ITGB2, INSL3, KNL1, LAPTM5, KHDRBS3, LEF1, KLHL24, INHA, INSM1, KIT, LCP1, JAK1, JUNB, INS, LAMP3, JAG1, LHX8, KDELR2, KIF15, KDR, KCNJ6, GARRE1, KIFBP, LBR, LHB, IRS1, KCNJ8, IQGAP1, LAT, LAGE3, ITGA11, IPO5, KLHL21

Column: 10565_2023_9816_MOESM9_ESM.xlsx-S_Table_3-LILRA6
Genes (137): MAPKAPK5, LPGAT1, MLC1, MORF4L2, MNDA, LRRFIP2, MAPK1IP1L, MEST, LRP10, LMO1, MAP1LC3A, MLLT11, ME1, LRP1, MAGEA3, LIX1, MAD2L1, MKNK1, MCM6, MED24, MAGEA12, CCDC80, LYPLA1, MACF1, MNAT1, LMOD1, MARCKS, MAPT, LYSMD3, MAST2, MMP1, MMP3, MINDY1, MLEC, MAP2K4, LSS, MELK, MOB1A, MAPK1, LUM, MKI67, MND1, LPIN3, MEF2C, MAN2B1, LIPA, LYAR, LMNB1, MAP2K5, LRRC3B, METRN, MAPK3, MIF, LOXL1, MORF4L1, MCM2, LYNX1-SLURP2, MAPK13, LSM5, LST1, MCOLN1, MAP4K4, MDK, MAPKAPK2, LYPD2, MEFV, LMNA, MALT1, MCIDAS, MBTPS1, LMO3, MAP6, MMP2, LRCH4, MMP9, MANF, MED12, MAGEA2, MAPKAPK3, ME2, MAPK14, MCEMP1, MMADHC, MPDZ, MAP7, MCM4, MAFG, MITF, MED21, MCUR1, MCM7, LSM6, LTF, MOK, MAFF, LRPAP1, LYZ, MAL2, SLC71A1, MAPK9, LYRM1, MAP1LC3B, LRRC41, MAPK12, MBL2, MASP2, MAP3K4, LPAR2, MLIP, MBNL1, MED1, MAP1B, LSM1, MET, MEX3B, MAOB, MBOAT7, MCM10, METTL2A, MORN2, MCL1, MBNL2, LYNX1, MPC2, MDM2, LPCAT1, MAOA, MAP2, MAGI1, MBP, MDH1, MCM3, MAGEA6, LIMS4, MDH2, LRRC34, LSR

Column: 10565_2023_9816_MOESM9_ESM.xlsx-S_Table_3-MPEG1
Genes (146): MTMR2, NCAPG2, NKG7, NFKBIA, NGFR, NLGN1, MYO18A, MT1F, NFKB2, NDRG1, NDUFV3, NEFH, MVP, MSI2, MZB1, NPDC1, MS4A1, MS4A7, MYBL2, MT1M, NOLC1, NCAPD2, MYLK, NNMT, MRPL58, NFATC4, NDUFA13, NAT1, MRPS2, MYC, NGB, MRPS16, NAIP, MSH6, NDUFV2, MYCBP, NEIL3, NCF4, NENF, NEUROD1, NLRX1, NANOG, MRPL36, NAT2, NISCH, MT1E, MYL9, NEFL, MRPL19, NME1, MYO10, NFE2L2, MT1HL1, NAV1, MT3, NIPSNAP3A, MYL1, NPEPL1, MTNR1B, NOS1, NCR3LG1, NOTCH3, IRAG1, MPO, NFKB1, NFIL3, NEUROG2, MX1, NOD2, MRPS23, MSL2, MTR, MTHFD1, MT-ND6, NCK1, NIPSNAP1, NHLH1, NFKBIZ, NPC1, NCAM1, MPZL1, NCEH1, NDUFA1, NMT1, NLRC5, NCAN, MTERF3, NOC3L, MRPS17, MTF2, MT1B, MUC1, NFKBIE, MS4A4A, MYL4, NID2, MTFR1, MRPL53, MRPL13, NCF2, MYB, MRPL40, NET1, NCAPH, MRPL3, MTAP, MYH11, NCK2, NCOA3, MTNR1A, NOL3, MS4A6A, MYL12A, MUC2, MUC3A, NNT, NCAPG, NOS2, NCBP1, COXFA4, NDC80, NOP58, NHP2, NAMPT, MSH2, NFATC3, MRPL14, MSRA, MT1H, MT2A, NIT1, MRPL15, MTF1, MT1X, MYBL1, MTA1, NOS3, MSMO1, MRPL37, NES, NOSIP, MRE11, NOTCH2, NOL11, MXRA5, MRPL12

Column: 10565_2023_9816_MOESM9_ESM.xlsx-S_Table_3-NPRL2
Genes (149): PEX3, NTRK3, OAZ1, PDHX, PDPN, PAK1, NUP88, NUP37, OLIG2, NQO1, NR1H2, PFKFB4, PAF1, ORC6, OAS1, PDHB, OXCT1, ORMDL3, OLR1, OGA, PAX3, PDK4, NRP1, NUCB2, PGAM1, PCM1, NTN4, ONECUT1, PDLIM1, NUP62, PDE4C, NUP50, PECR, PCDHA9, PDCD6IP, PCLAF, ORMDL2, PAFAH1B3, NSG1, OTX2, P4HA2, PCNA, PFKP, NUP133, PFN1, PDXP, NUDCD3, PF4, NUP93, OPN3, PDE1A, ORM2, PECAM1, NRG2, PCMT1, P2RX3, PEG3, PARP14, PDIA5, PEG10, ORM1, OSGIN1, NUDT21, P2RY14, OST4, PAX6, OLIG1, NVL, NT5E, PDS5A, PEX11A, OXSR1, NRCAM, PDGFB, PGK1, PAXIP1, PAPOLA, NUP107, PADI4, NPTX1, NRF1, PCK1, PDHA1, PACSIN3, PBK, NR1H3, NR2F1, OIP5, NR5A1, PGM1, OGN, PCDH8, PDGFA, PARP1, PCDHAC2, PCBD1, P2RY13, PGA5, NR2F6, NRAS, PFKL, PAFAH1B1, PAPPA, NR1D1, NRG1, NR3C1, CIMAP1B, PFAS, PARP2, NR2F2, NUS1, NUDT5, NT5DC2, OXA1L, P4HB, PAX8, PCCB, PAK4, OTUD7B, NSDHL, OSCAR, NUSAP1, NSA2, ORC1, PDIA6, NRXN1, NR1I2, NR1H4, NUDT9, PAPSS1, PALMD, PAK6, NTRK1, NR4A2, NUP85, P4HTM, PCOLCE, NR4A3, PCDHA2, NPTX2, OLFML2A, ORC4, NUF2, OLFML2B, PAH, NRIP1, PAIP1, PGF, OPHN1

Column: 10565_2023_9816_MOESM9_ESM.xlsx-S_Table_3-PGM3
Genes (149): PLK3, PHOSPHO1, PLK1, PLIN2, PI4KA, PPBP, PRKX, PRKG1, POLR2H, PRG4, PHLDA3, PRKAG1, PRR11, PPCS, PRMT5, PPA1, PRUNE1, PLIN1, POPDC3, PHOX2B, PPP1R15A, PIGF, PROCR, PPP1R17, PIK3C2B, PPARA, PROC, PRKAB1, PLOD3, PPM1E, PHGDH, CIMAP3, PIN1, PPIC, PROS1, PLA2G2F, PRCP, PRDX1, PMAIP1, PLAGL1, PLCB3, POR, PPARG, PRSS23, PRKDC, PINK1, PRAF2, PLA2G4A, PPP1R13B, PLPPR4, PIK3C3, PPIE, PRELID3B, PPARGC1A, POLR2I, PRKCA, PHLDA2, PHKA1, PNMT, PLAAT4, POLB, PRKCZ, PRKAR1A, PIGP, PPP1CB, PPM1D, PNKP, POLR2E, PRR7, PRKCH, PKIB, POU5F1, PLXDC2, PRSS3, PIK3CA, PRKN, PLGLB2, POLD4, PRKAG2, PPOX, PHOX2A, PRL, PRPF4, PLN, PIGB, PLEKHJ1, PPM1L, PRR5, PPP2CA, POLE3, PIK3R4, PITPNA, PLA2G15, PRC1, PIK3R1, PPM1B, PLAU, PRSS8, PODXL, PLSCR1, POC1B-GALNT4, PIP, PGR, PLRG1, PRNP, POLR3B, PPP2R1A, PRAC1, PRKAA1, PHLDB2, POLE2, PGRMC1, PPP2R5A, PIP4K2B, PIK3C2A, POLG2, PPIA, PIH1D1, PIK3R3, PLA2G7, PRKACA, PIGR, PPIL1, POSTN, PRDM10, PRSS2, PPP1CC, PHLDA1, PLSCR3, PLS1, PRKCB, PPP2R5E, PRTN3, PRR15L, POP4, PMM2, PLA2G2A, PLP2, PRAM1, PRKCQ, PRKCD, PPP2R3C, POMZP3, PLEKHA7, PIK3AP1, POLR1C, PRKACB, POLR2K, POP5

Column: 10565_2023_9816_MOESM9_ESM.xlsx-S_Table_3-PRUNE2
Genes (149): RET, RBBP5, RNH1, RNPS1, PSAPL1, RGL4, RABGGTB, RHOA, ROBO1, PSMC6, RAB21, PSMA7, PTPRK, PSEN2, RIPK3, RAC2, PSMA1, RBM20, RNF145, PSMB3, PSMD3, PSMD9, PSMG1, PYGL, RAB31, PSMD12, RPAP3, PSAP, RARA, RAP1GAP, RGS2, RASSF1, REG1A, ROCK1, REEP5, PSMC3, RAN, RHOV, RETN, RB1, RAB6C, PTGS2, PSENEN, PTPN12, PSCA, RAD9A, RANBP2, PWP1, PSMB8, RBM47, PSME1, RNF19B, RNPC3, RAE1, PSIP1, RBM15B, RAB11FIP2, RELB, RAD54L, PXMP2, PYCR1, PTPN6, PTPRCAP, RPIA, RNASE4, PTEN, RIPK1, RAD21, PTX3, RAD50, PTPN1, RBM6, RASA1, PUF60, PUS1, RFNG, RNF167, RBM34, RAD51C, RBKS, RHOB, PSMB10, PTBP2, RHEB, RAP2C, PTPRM, RBX1, RASSF5, RFC4, RPA2, RAI14, PTPRC, PSMB6, RNASE1, RFC3, PSAT1, RAD51AP1, RAB3B, PSMD8, PVR, PSMD10, RBP1, RFX5, PTGS1, RBFOX3, RAB4A, PTGFR, RELN, RMI1, RECQL, RALGDS, PSMB9, RALA, PTTG1, RHOH, PSMD4, RFC5, RAPGEF2, REL, RGCC, PSMF1, PSEN1, RNASEH2A, RACGAP1, ROPN1L, PSMC1, RGPD3, RAB27A, PTK2B, PSMD2, RHO, RNASE3, QARS1, RNASE6, PSME3, PTK2, RNF121, RAB25, PSME2, RNMT, PUS7, PSMD14, RPA3, PSRC1, RCSD1, PSMA4, RFC2, RGPD1, PXN

Column: 10565_2023_9816_MOESM9_ESM.xlsx-S_Table_3-RPL11
Genes (147): SERPINA9, SEMA4B, SEPTIN5, SDHB, SKA1, SCYL3, SCRN1, SAA1, S100B, SACM1L, SEMA3C, SLC15A3, SERPINA1, SERPINA3, S100A9, RPL24, RPL36A, RRM2B, RPL35, SLC10A4, RPS3, SELE, SIX3, RPS4Y1, RRP12, SFRP2, SDK2, RPN1, RPS20, RPS6, RTN4IP1, S100A16, SH2D1A, RPL7A, RPS5, RPS6KA1, SELENOS, SKP1, SCCPDH, SCARB1, SHB, RPS27A, SESN1, RRS1, SCAND1, SCGB2A2, RRM2, RSAD2, SBSPON, SAMHD1, RPL22, S100A2, SCN3A, SELL, SEPHS2, SFTPA2, SCNN1G, SDS, SCOC, RPL6, RPL13A, RPL4, RSU1, SAMD9L, RPS10-NUDT3, SEMG2, RXYLT1, RPS2, SERPINB3, RPL9, SEMA6A, SGK3, SDC4, SLBP, SDC1, SGK2, SENP6, SIX1, RTKN, S100P, SESN2, SELENOW, SCN2A, SCARA3, SIRT3, SHC1, RPSA, SLC13A5, RPL17, SFTPA1, SLA, RWDD4, SH3BP5, RRAD, SCP2, SERPINE2, SEMA3A, RRP8, SEPTIN1, RSL24D1, SEC23A, RPL36, SEC62, S100A10, RUFY3, SEC11A, SERHL2, RRP1B, RPS7, SH3GLB1, RPL39L, SATB1, RPL27, SEPTIN10, SEMA6D, S100A12, RUNX1, SEL1L, SEMA5A, S100A14, SGO2, SERPINE1, RPP38, SFN, SAA2, SGCB, SKIC2, SERTAD1, RPL7L1, SLC11A2, S100A13, S100A4, RPS27L, SCGB2A1, RPP40, RPL28, SHCBP1, RSPH1, SLC10A2, RUVBL1, SGPP1, RRM1, SCGB1D2, RRAGA, SCNN1B, SGK1, SASH3

Column: 10565_2023_9816_MOESM9_ESM.xlsx-S_Table_3-SLC16A7
Genes (146): SMIM19, SMAD4, SLC7A5, SNX7, SLPI, STC1, SLC38A1, SLC30A3, STIL, SLCO1B1, SPTLC1, SNRPD3, SLC6A8, SLC27A1, STK10, SMARCD2, SOS1, SPRED2, SNAP25, SLC17A8, STK25, SMAD1, SMIM15, STAR, SLC17A7, SLC25A14, SRP72, STEAP4, SMC3, SMAD5, SNRPG, STAT5B, SOCS3, SPEN, SLC35A5, SLC25A46, SSR1, SOX1, SRSF2, SPR, SLC2A14, SOX4, SOCS1, SMIM22, SORBS3, SLCO2B1, SMAD3, SLC8A1, SPAG5, SLC17A6, SMNDC1, SLC35A1, SQSTM1, SLC27A2, SOX10, SPAG4, SQOR, STAMBP, SLC18A2, SNRPB, SRM, SLC25A13, SPAG7, SPANXB1, SLC5A6, STC2, SPOPL, STAP2, SRGN, SLC2A5, SRSF7, SLC6A19, SMC4, SPRR1B, SLC2A2, SLC25A6, ST3GAL1, SLC44A4, SLC25A27, SOX7, STAT4, SLC25A4, STEAP1, SLC1A2, SRSF10, SOD2, SSB, SNX6, SLC35B1, SLC35F2, SLC51A, STAT3, SMARCC1, STIMATE, SPCS2, SLC37A4, SMC1A, SLITRK1, SLK, SPTLC2, SLC7A11, SLC1A3, SPC25, STAT1, ST3GAL5, SLC2A1, SPTAN1, SNX13, SMARCA4, SLC2A3, SRD5A1, SLC3A2, SLIT2, SLC2A6, SLC30A1, SLFN12, SNCA, SP110, SOCS2, SMC2, SLC35A3, ST6GALNAC2, SRPX, SNURF, SST, SLC22A8, SLC1A4, SLC51B, SLC6A3, SPDEF, SOX9, SPP1, SPTSSB, SPANXA2, SNRPA, SMAP1, SOD3, SOX2, SLC39A4, SNAI2, SLC26A2, SLC27A3, SLC26A3, SLC22A6, SLC39A10, ST7

Column: 10565_2023_9816_MOESM9_ESM.xlsx-S_Table_3-STMN2
Genes (149): SYT4, TOP2A, TCTA, TAP1, TNC, TP53BP1, TPBG, TAPBP, TFF1, SUMO1, TIMP2, TNFSF13B, TNFRSF17, TNFSF12, TLR8, SULF1, TNFAIP8, TENT5C, TNFRSF21, SYP, TNFRSF9, TAGLN, TOPBP1, SYN1, TALDO1, TP53, TMBIM6, TCERG1, TMC7, TM4SF4, TAF7, TOPORS, TM9SF2, TMED7, TBC1D9B, SYK, TIMELESS, TBPL1, TBP, TM7SF3, SUCLA2, TCEA2, SULT1A1, TMC5, TNFAIP2, TLCD3A, TFDP1, TIMMDC1, THEM4, TMEM65, TMX1, TJP1, TNFRSF10B, TGOLN2, TCF4, TESK1, TK1, TIMM23B, TOMM34, STX1A, TLR1, STOML2, TCEAL4, STUB1, TMPPE, TIMP3, TGFB2, TEX10, TARBP1, TM2D2, TMEM14B, TMEM45A, TNIP1, TLR7, THAP11, SUZ12, TPM1, STRBP, SYPL1, SYNE2, TGFB3, TMEM14C, TM9SF3, TNFSF10, SULT1B1, SYT1, STX4, TCF19, TNFRSF12A, TMEM185A, TBC1D30, TBC1D10C, THBS1, TINAGL1, TIMM22, TNFRSF1B, SYTL1, TNFAIP3, TCEAL9, SYNGR3, TM4SF1, STXBP2, TACC3, TIPARP, TGFB1, TIMP1, TBX2, TP53I3, TBX21, TIGAR, TH, TIMM9, TOR1A, TENT4A, SV2A, TPD52L2, TMEM97, TMEM126A, TIMM17B, TCFL5, TFAM, TLR4, THY1, SULT1C2, TF, TIAM1, TGFBR2, TMEM50A, THRB, TMED10, TOMM70, THBD, TES, TAF9, TP53BP2, SYTL2, SULT1A2, TOMM20, TFAP2C, TBC1D31, TATDN2, TNFSF13, TLE1, SULT2A1, TERT, TFAP2A, STXBP1, SUPV3L1, TMEM128

Column: 10565_2023_9816_MOESM9_ESM.xlsx-S_Table_3-TPPP3
Genes (141): TUBB4B, WDTC1, WDR72, UBE2V2, VKORC1, VDAC2, TRIM13, TXNRD2, TRAM1, USP7, TRAF3IP2, TUBB3, TUT7, UNC50, UBE2K, TWIST1, UQCRFS1, WASHC4, TSKU, VSIG4, TXNRD1, UGT1A9, VAMP7, UBE3C, VIM, VAV3, TUBB2B, WDR3, TRIM22, TRAPPC2B, UGT1A8, TTR, VCAM1, GFUS, VAMP2, TTC4, UTP14A, UBE2A, USP14, VSX1, UBQLN2, TRAF6, TUBB6, TPRKB, VTN, VGLL1, TWF2, UBASH3A, TPSAB1, VAPB, UBE2G1, TRAK2, VBP1, VDR, UGT1A4, TSPAN4, UPK1B, UBE3B, TSG101, USP6NL, TXNDC5, TUBA1A, UGT2B15, VEGFD, TXNL4B, WASHC5, TRIM2, UQCRC1, TPR, WARS1, TXNIP, UGT1A7, TST, USO1, VWF, UBE2L6, TRAPPC3, TRIB1, UGDH, TTK, TSPAN1, UBA3, TSC22D3, UNKL, UFM1, TPSB2, TRIP13, UGT2A3, TSPAN3, TUBG1, VAT1, USP1, TSEN2, USP18, USP9Y, TUBA1B, TUBA1C, UGT1A10, TRAM2, TRPC6, TYR, WFDC2, UGT1A5, TREM1, TRAP1, TRAT1, UQCRQ, TPX2, WASF3, TRUB2, TXLNA, USP54, TYROBP, VPS72, VEGFA, TXNDC9, TSLP, UBR7, TUBB2A, TRPV1, UBE2T, VRK1, USH1C, UCHL1, WDR12, TRIB3, UBE2Q2, UGT2B7, USP22, TYMS, UGT1A1, UHRF1, VPS37B, VGLL4, UEVLD, WDR7, TRAF1, TTC17, VPS28, WDR43, TRIAP1

Column: 10565_2023_9816_MOESM9_ESM.xlsx-S_Table_3-WFS1
Genes (55): WNT4, ZNF451, YIPF5, ZFP36, XCL2, ZAP70, XAF1, ZWILCH, ZNF185, XPO7, ZNF682, WNT5A, YWHAZ, ZNF420, ZNF469, ZNF395, ZMYM2, YKT6, ZRANB2, ZFAND2A, ZNF217, XCL1, ZEB2, ZDHHC6, ZNF114, ZNF165, ZNF180, ZBTB41, XBP1, ZBTB21, ZNF367, WT1, ZNF586, YME1L1, ZNF318, XRCC1, XRCC5, ZWINT, WIPI1, XIAP, ZNF274, XRN2, XPC, ZDHHC16, ZNF587, WIPF2, ZNF555, YWHAB, YTHDF1, ZIC3, XPNPEP1, ZFAND1, ZMIZ1, WNT7B, ZBTB35
